Paper: PMC12169041
Source: Rummagene, which extracts columns of genes from supplementary tables. Genes are given as human symbols even where the study used another organism, and not in the table's order.

Column: KMCO_12_2518773.nxml-Table_1-Gene
Genes (5): PGM1 ALDH7A1 CPT1A SLC2A3 GSTP1
